Paper: PMC6423036 (part 2 of 2)
Source: Rummagene, which extracts columns of genes from supplementary tables. Genes are given as human symbols even where the study used another organism, and not in the table's order.

Column: 41598_2019_41248_MOESM2_ESM.xlsx-reported_genes-Unnamed_3
Caption: PD patients and control subjects (N = 4–15 per group per dataset; Supplementary Table **S1**)  Table S1
Genes (547): AACS, AAGAB, AAK1, ABCA3, ABCA5, ABCC5, ACOT7, ACSL4, ACTL6B, ACVR2A, ADARB1, ADGRB3, AGK, AK5, AKAP6, AKT2, AMIGO1, AMPH, ANKRD17, ANKRD6, AP1G1, AP3B2, APBA2, ARHGAP20, ARHGDIG, ARHGEF4, ARL6IP1, ARMC9, ARMCX2, ARPC1A, ASIC2, ASNS, ASS1, ATF2, ATG4B, ATL1, ATP1A1, ATP1B1, ATP2B2, ATP2B4, ATP5F1B, ATP6V0A1, ATP6V0E2, ATP6V1A, ATP6V1B2, ATP6V1D, ATP6V1G2, ATR, B3GALT2, BABAM2, BAG4, BAIAP2, BAIAP3, BASP1, BDNF, BEGAIN, BPNT1, BRINP2, BRMS1L, BSCL2, BTBD10, CAB39, CACNA2D3, CACNB2, CACNB3, CACNG2, CADM3, CAMK2A, CAMK2B, CAMTA1, CAND1, CAP2, CAPZB, CASD1, CASQ1, CCDC136, CCDC3, CCDC68, CCK, CCNA2, CCNE1, CCNY, CD99L2, CDC37L1, CDC42, CDH10, CDH12, CDH13, CDH18, CDH7, CDH8, CDH9, CDK14, CELF4, CERS6, CHN1, CHRM1, CHRM3, CIDEA, CKAP2, CLSTN3, CLUL1, CMAS, CNTNAP1, CPT1C, CRBN, CSNK1G2, CSRNP3, CUL2, CUL3, CUL5, CUX2, CYFIP2, CYP26B1, CYRIA, DBH, DCBLD1, DCLK1, DHX35, DIRAS2, DLG2, DLGAP1, DNAJC5, DNM1L, DOC2A, DPP6, DUSP2, DUSP3, DYNC1I1, DYNLT3, EEF1A2, EEIG2, EFHD2, EGR3, EHD3, EIF4G3, ELAVL2, ELAVL4, ELK4, ELOVL4, EMX1, ENC1, ENO2, ENTPD4, EPB41L3, EPDR1, EPHA4, ESPN, EXT1, FABP3, FAM20B, FAM234B, FAM3C, FAM91A1, FASTKD2, FBXO10, FBXO16, FBXO34, FBXO9, FBXW7, FGF12, FGF13, FGF14, FGF9, FHL2, FHOD3, FOCAD, FOSL2, FRMPD4, FUCA1, FUT1, FXYD6, FXYD7, FYRD1, GABARAPL1, GABBR1, GABBR2, GABRA1, GABRA5, GABRB3, GALNT11, GARNL3, GCSH, GDA, GDAP1, GFOD1, GFRA2, GGA2, GLRB, GLS, GLS2, GNAO1, GNG2, GOPC, GOT1, GPM6A, GPR22, GRIA3, GRIN3A, GRM5, GRM7, GSTA4, GTF2H4, GTPBP8, GUCY1B1, HARS1, HAS1, HAUS2, HDAC8, HECW1, HK1, HLA-DPA1, HLA-DRB1, HMGCLL1, HNRNPL, HOMER1, HOOK1, HPCAL1, HPCAL4, HPRT1, HS3ST1, HSDL1, HSPA12A, HSPA9, HSPB3, HSPH1, HTR2A, HYCC2, HYLS1, IDS, IGSF21, INA, INPP5A, INPP5F, INSIG2, IQSEC1, ITPR1, JAG2, JAKMIP1, KALRN, KCMF1, KCNC1, KCNC2, KCNIP4, KCNK3, KCNMB2, KCNQ2, KDM2B, KIAA1217, KIF3C, KLHL29, KLK7, LARGE1, LBH, LCLAT1, LGI1, LGI2, LMBR1, LMO4, LNX1, LONRF2, LRFN5, LRP1B, LRRC2, LRRC8B, LRRTM4, LZTFL1, MADD, MAEL, MAN1C1, MAP1A, MAP1B, MAP2, MAP2K1, MAPK10, MAPK13, MAPK8, MAPK8IP2, MAPK9, MAPT, MARK1, MATK, MCF2, MEAF6, MEF2C, MLLT11, MMD, MOB4, MPP7, MREG, MRPS30, MSH2, MTX2, MYCBP2, MYEF2, MYH10, MYO5A, MYO5B, MYRIP, N4BP2L1, NAP1L2, NAP1L5, NAPB, NBEA, NCALD, NCAM1, NDFIP2, NDRG3, NDRG4, NECAP1, NEFH, NEFL, NEFM, NEGR1, NEUROD2, NEUROD6, NGF, NICN1, NKIRAS1, NKRF, NME4, NMNAT2, NOL4, NOS1AP, NOVA1, NPTN, NPTX1, NRN1, NRXN3, NSF, NSG1, NTNG2, NUDCD3, NUMBL, NWD2, NXPH1, NXPH2, OCIAD1, OLFM1, OLFM3, OPN3, OPTN, OXCT1, OXR1, PACSIN1, PAFAH1B1, PAK1, PAK3, PAK5, PARP11, PARP2, PCDH19, PCDH8, PCSK1, PCSK2, PDE4DIP, PDIA3, PDK3, PDS5B, PDXP, PEG3, PFN2, PGAP1, PHACTR2, PIK3CB, PISD, PLCL2, PLEKHA5, PLPPR5, PLXNA4, PLXNC1, POLR3A, PPFIA3, PPID, PPIP5K1, PPL, PPM1E, PPP1R14C, PPP2R5C, PRDM2, PREP, PRICKLE1, PRKAA2, PRKAR1B, PRKCB, PRKCD, PRODH2, PRRT1, PRSS3, PSD3, PTCD3, PTER, PTPN3, PTPRT, QPCT, R3HDM1, RAB11FIP2, RAB27B, RAP1GAP2, RAPH1, RASGRP1, RBFOX2, RBP4, RGS12, RGS17, RGS2, RGS4, RGS7, RIMBP2, RIMS1, RIPK2, RIT2, RMND1, RND1, RNPS1, RTN1, RTN4R, RUNDC3A, RUNX1T1, RUSC1, RXFP1, SACS, SCG3, SCG5, SCN2A, SCN3B, SEMA6B, SERINC3, SERPINF1, SESN3, SETBP1, SGIP1, SH3GL2, SIDT1, SIN3B, SLC12A5, SLC17A7, SLC20A1, SLC26A11, SLC26A4, SLC26A8, SLC4A10, SLC4A7, SLC4A8, SLC6A17, SLC7A4, SLC8A2, SLF1, SLIT1, SLIT3, SLITRK1, SMAP1, SMARCA2, SMC1A, SMYD2, SNAP25, SNAP91, SNCA, SNCB, SNCG, SNX10, SORBS2, SOSTDC1, SPATS2, SPDEF, SPINT2, SS18L1, SSTR2, SSX2IP, ST6GALNAC5, ST8SIA5, STAM, STAR, STAU2, STK24, STK32C, STMN2, STMN3, STX1A, STXBP1, SUCLA2, SULT4A1, SV2B, SVOP, SYBU, SYN1, SYN2, SYNE1, SYNGR1, SYNGR3, SYT1, SYT17, SYT3, SYT4, SYTL1, TAGLN3, TBPL1, TCEAL1, TENM2, TFR2, TIAM2, TIMM13, TKT, TM2D3, TMEM181, TMEM25, TMEM35A, TMEM70, TNRC6B, TP53BP1, TRAPPC2, TRERF1, TRHDE, TRIM32, TRIM36, TRO, TSNAX, TSPAN13, TSPAN17, TTC19, TTC39A, TTC8, TUBA4A, TUBA8, TUBGCP4, TUSC3, UBA5, UBE2K, UBE2T, UBQLN1, UCHL1, UNC13A, USP11, USP15, VDAC1, VDAC3, VIP, VPS50, VSNL1, VTA1, YWHAG, YWHAH, YWHAZ, ZMAT4, ZNF207, ZNF385D, ZYG11B

Column: 41598_2019_41248_MOESM2_ESM.xlsx-reported_genes-Unnamed_4
Caption: PD patients and control subjects (N = 4–15 per group per dataset; Supplementary Table **S1**)  Table S1
Genes (890): AASDHPPT, ABCB7, ABCC5, ABHD12B, ABHD18, ACSS3, ACTL6B, ACTR2, ACTR3B, ADAT1, ADCY5, ADGRB3, ADGRL2, ADGRV1, ADORA2A, AHSA1, AKAP8L, AKR1B1, AKR1C1, AKR1C2, AKT3, ALDH3A2, ALDH5A1, ALG8, AMPD2, AMZ2, ANAPC16, ANKRD11, ANKRD12, ANKRD17, ANKRD33B, ANKRD37, ANKS1B, ANO3, ANXA6, AOAH, AP1AR, APP, APPL1, ARG2, ARGLU1, ARHGAP20, ARHGAP21, ARHGAP26, ARHGEF9, ARID2, ARL6IP5, ARMC9, ARPC2, ARPC5L, ARPP21, ARSK, ASH1L, ASNSD1, ASPHD2, ATAD2, ATF7IP, ATG16L1, ATL1, ATL2, ATM, ATP11C, ATP1A3, ATP1B1, ATP2B1, ATP6V1C1, ATP6V1D, ATP6V1H, ATRNL1, ATRX, AZGP1, B3GLCT, B3GNT2, BCL11B, BCO2, BDP1, BEND6, BHLHE41, BLOC1S6, BMAL1, BMPR2, BOD1L1, BOLA3, BSPRY, BTBD10, BTBD8, C11orf87, C15orf61, C1QB, C1QC, C1QTNF4, C2orf80, C3AR1, C5orf24, CA11, CA12, CAB39L, CACHD1, CACNA1E, CACNA2D3, CACNB2, CACNB4, CADM2, CALB1, CALM1, CALN1, CALY, CAMK1D, CAMK1G, CAMK2B, CAMK4, CAMKK2, CAMKV, CAMSAP2, CAMTA1, CAP2, CAPZA2, CBX5, CCAR1, CCDC117, CCDC186, CCDC59, CCDC6, CDC40, CDC50A, CDH7, CDH8, CDIN1, CDK14, CDK17, CDK5, CDK7, CDO1, CDR2, CDS1, CEBPG, CELF2, CELF4, CELF5, CENPC, CEP126, CEP15, CEP290, CEP76, CEPT1, CERT1, CFAP36, CHGB, CHI3L1, CHL1, CHN1, CHORDC1, CHPT1, CHRM4, CHST15, CIART, CISD1, CIT, CKAP2, CKS2, CLIC2, CLVS1, CNKSR2, CNNM1, CNOT2, CNST, COA6, COCH, COX7C, CPE, CPEB4, CPVL, CREBL2, CRY1, CSNK2A2, CSRNP3, CUL2, CWC22, CWC27, CXCR4, CYCS, CYRIA, DACH1, DAGLB, DAPK1, DARS1, DBF4, DBT, DCAF6, DCPH1, DCUN1D1, DDIT4L, DDN, DDX24, DENND5B, DGKB, DGKH, DHX9, DIAPH2, DKK3, DLG2, DLX6, DNA2, DNAJA1, DNAJB14, DNAJB4, DNAJB6, DNAJC12, DNAJC3, DNAJC7, DOCK11, DOK6, DPP6, DPY19L2, DRC11, DRD1, DRD2, ECPAS, EDNRB, EEF1A2, EFCAB7, EHBP1, EIF2A, EIF2AK4, EIF3L, EIF3M, EIF4A2, EIF5, ELAPOR1, ELMOD1, ELOVL4, EPB41, EPB41L1, EPC2, EPCAM, EPHA7, EPHB1, EPHB6, EPHX4, EPRS1, ERBB4, ERGIC2, ERLIN1, ESCO1, EXTL2, EYA1, EZR, FAHD1, FAM135B, FAM13B, FAM161A, FAM171A1, FAM171B, FAR2, FAS, FASTKD1, FAT3, FAXC, FBXO11, FBXO33, FGF13, FGF14, FKBP1A, FKBP3, FLACC1, FLCN, FLRT2, FMNL2, FNBP1L, FOCAD, FOXG1, FOXO1, FOXP1, FRG1, FRRS1L, FUT9, G2E3, GABARAPL1, GABRA2, GABRA4, GABRA5, GABRB1, GABRB2, GABRB3, GABRD, GABRG2, GAD1, GAD2, GALNT1, GBP3, GEM, GGTA1, GINM1, GJA1, GKAP1, GLCE, GLG1, GLRB, GLS, GLS2, GNAL, GNG12, GNG3, GNPTAB, GOLIM4, GPALPP1, GPAM, GPD2, GPM6A, GPNMB, GPR12, GPR155, GPR158, GPR6, GPR88, GPRASP3, GRAMD1C, GREM2, GRIA1, GRIA3, GSDMB, GSKIP, GSR, GSTM3, GTF2A1, GTF2E2, GTF3A, GUCY1A1, GUCY1B1, H2AZ1, H2BC5, H4C3, HACD4, HAUS3, HECTD1, HEY1, HILPDA, HIVEP2, HK2, HLA-DPA1, HLF, HNRNPU, HOOK1, HPCA, HPGDS, HRH3, HS6ST3, HSD11B2, HSDL1, HSP90AA1, HSP90B1, HSPA1A, HSPA1B, HSPA1L, HSPA4, HSPA4L, HSPH1, HTR2C, HYCC2, IDS, IL13RA2, IL17RB, ING2, INPP4A, INPP5A, INSM1, INTS7, INTS8, IPCEF1, IRAK1BP1, ITGB8, ITPR1, IVNS1ABP, JAK1, JAKMIP1, JAM2, JCAD, JHY, JMJD6, JPH1, JPH3, JPT1, KAT2A, KCNA1, KCNA4, KCNAB1, KCNB1, KCND2, KCNE4, KCNIP2, KCNJ4, KCNK1, KCNK2, KCNMA1, KCNQ5, KCTD16, KCTD4, KDM3A, KDM5D, KIF3C, KIT, KLF5, KLHL2, KLHL24, KLHL29, KPNA2, KPNA3, KPNA6, KRABD5, KRAS, KRR1, KSR2, LAMB1, LAMP2, LAMP5, LARS1, LHFPL3, LMO3, LMO7, LONRF2, LPIN1, LPL, LRIF1, LRP12, LRP4, LRRC37B, LRRC7, LRRN1, LRRTM1, LRRTM4, LSAMP, LUZP1, LYSMD3, LZIC, LZTFL1, M6PR, MACROD2, MAD1L1, MAFF, MAL2, MAP2, MAP2K1, MAP6, MAP7D2, MAPK1, MAPRE3, MAPT, MARK1, MBNL1, MCTP1, ME3, MED13L, MEIS2, METTL4, METTL9, MGA, MGAT4A, MICU3, MINDY2, MLLT3, MME, MN1, MOB1A, MOCS2, MORN2, MPHOSPH8, MPP7, MRAP2, MRPS30, MRPS6, MSL1, MSL2, MT1F, MT1G, MT1M, MT1X, MT2A, MT4, MTCL3, MTIF2, MTMR9, MYCBP2, MYH10, MYO5A, MYO9A, MYT1L, NAA15, NAA16, NAA25, NAALAD2, NAP1L2, NAPB, NAPEPLD, NBEA, NBN, NCDN, NCEH1, NCKAP1, NCOR2, NDFIP2, NDRG3, NDUFA8, NDUFAF4, NDUFAF7, NDUFS1, NDUFS5, NECAB1, NEDD4L, NEFH, NEFL, NEFM, NELL2, NETO1, NETO2, NFAT5, NFIB, NGEF, NKIRAS1, NKTR, NLGN1, NLGN4Y, NME5, NMNAT2, NNAT, NOL7, NPHP1, NPTN, NPTX1, NPY, NPY1R, NQO1, NR2E1, NRGN, NRSN1, NSF, NSG2, NSMAF, NTRK3, NUDT5, NUP35, OCIAD2, OLR1, OPCML, OSBPL6, OSBPL8, OTUD4, P2RX7, P2RY1, P2RY12, P4HA1, PABPC3, PAK5, PALLD, PAM, PANK3, PAPOLA, PARM1, PASK, PBX3, PCDHB14, PCLO, PCMTD1, PCMTD2, PCP4, PCP4L1, PCSK2, PCYOX1, PDCD7, PDE10A, PDE1B, PDE2A, PDE7B, PDP1, PDPK1, PDYN, PDZD2, PEG10, PEG3, PELI1, PENK, PGM2L1, PHACTR1, PIGX, PIK3CB, PIK3R1, PKIA, PLCB1, PLCL2, PLCXD1, PLEKHA1, PLEKHA2, PLEKHA5, PLK2, PLOD2, PMEPA1, PNISR, PPARGC1A, PPID, PPM1K, PPP1CC, PPP1R1A, PPP1R7, PPP1R9A, PPP2R5C, PPP3CA, PPP3CB, PPP3R1, PPP4R2, PRKAG2, PRKAR2B, PRKCB, PRKCZ, PRKD1, PRMT8, PRPF39, PRPS2, PRRC2C, PSD3, PSPH, PTMS, PTPN4, PTPN7, PTPRM, PTPRO, RAB3C, RAB4A, RAB9B, RANBP6, RAP1A, RAP1GAP, RARB, RASD2, RASGEF1B, RASGRP1, RAVER2, RBBP4, RBBP5, RBFOX1, RBM26, RBM48, RCAN2, REEP1, RELN, REM2, RESF1, RFX7, RGS1, RGS10, RGS14, RGS4, RGS7, RGS7BP, RHOBTB2, RHOT1, RIC8B, RIF1, RIT2, RNASE6, RNF145, RNF150, RNF175, RNF24, RNF6, ROBO2, RORA, RPAP3, RPF2, RPS4Y1, RPS6KA3, RRAGD, RRN3, RSF1, RSKR, RSL1D1, RTTN, RYR2, RYR3, SACS, SCAI, SCG2, SCG3, SCG5, SCN1A, SCN2A, SCN3B, SCN4B, SDAD1, SDCBP, SECISBP2, SERP2, SERTAD4, SESN1, SESN3, SH3GL2, SIMC1, SIPA1L1, SIX3, SLC16A10, SLC24A2, SLC24A3, SLC2A13, SLC32A1, SLC35D3, SLC35F3, SLC36A4, SLC38A11, SLC38A2, SLC38A6, SLC39A12, SLC44A1, SLC5A3, SLCO4A1, SLITRK4, SLITRK5, SLITRK6, SLMAP, SLU7, SLX4IP, SMIM20, SMNDC1, SMPD3, SMURF2, SNAP25, SNAP47, SNN, SNRNP48, SNX2, SNX25, SNX32, SORCS1, SOWAHA, SOX2, SPATA13, SPATS2, SPP1, SPR, SRRM2, SSU72, SSX2IP, ST8SIA3, STARD7, STEAP2, STIP1, STK35, STMN2, STRBP, STRIP2, STT3A, SUGP2, SUGT1, SULT4A1, SUPT16H, SYN3, SYNDIG1L, SYNPR, SYT1, SYT4, TAC1, TACC1, TAF1D, TAF3, TANC2, TARDBP, TBL1X, TBL1XR1, TDRD6, TDRD9, TEFM, TENT4B, TESC, TFDP2, TGFBR3, THAP2, THOC2, THRB, THY1, TIAM2, TIMM21, TIPRL, TLE4, TMEM106B, TMEM130, TMEM131L, TMEM132B, TMEM158, TMEM200B, TMEM243, TMEM272, TMEM35A, TMEM45A, TMEM47, TMEM91, TMT1A, TMTC3, TNRC6B, TOGARAM1, TOMM34, TOMM5, TOP1, TPBG, TPD52L1, TRAPPC6B, TRIM2, TRPM7, TSEN2, TSLIG1, TSLIG2, TSPAN13, TSPAN7, TSPYL1, TSPYL4, TTC12, TTC17, TTC3, TTLL7, TUBGCP4, TUSC3, UBE2W, UBXN2A, UBXN7, UGP2, ULK1, UPF2, UQCRB, USP28, USP9Y, VAT1L, VCPKMT, VGLL3, VHL, VPS13C, VPS35, WDR17, WDR36, WDR47, WDSUB1, WIPF3, WWP1, XKR6, XPO1, YJEFN3, YPEL1, YPEL2, YPEL4, YWHAB, YWHAH, ZBTB38, ZBTB44, ZDBF2, ZFAND5, ZFP14, ZFP69B, ZFR, ZHX1, ZMAT4, ZMYND8, ZNF106, ZNF117, ZNF124, ZNF138, ZNF189, ZNF195, ZNF248, ZNF273, ZNF277, ZNF281, ZNF32, ZNF329, ZNF37A, ZNF383, ZNF385B, ZNF420, ZNF462, ZNF471, ZNF483, ZNF493, ZNF559, ZNF562, ZNF565, ZNF567, ZNF573, ZNF605, ZNF611, ZNF638, ZNF713, ZNF770, ZNF785, ZNF827, ZNF83, ZNF91

Column: 41598_2019_41248_MOESM2_ESM.xlsx-reported_genes-Unnamed_5
Caption: PD patients and control subjects (N = 4–15 per group per dataset; Supplementary Table **S1**)  Table S1
Genes (617): ABCD3, ACP2, ACSL5, ACSM5, ACTA2, ADAMTS18, ADGRA1, ADGRA2, ADGRF5, ADGRG1, ADIRF, ADORA1, ADSS1, AGA, AGPAT4, AGTPBP1, AIF1L, AKAP7, ALAD, ALG5, AMDHD2, AMOTL2, ANKRD9, ANO8, ANP32B, ANXA2, APCDD1, APLNR, APOC1, AQP1, ARC, ARHGAP19, ARHGAP23, ARHGAP36, ARRDC2, ARRDC4, ARSD, ASL, ASMTL, ASPA, ASS1, ASXL3, ATP10B, ATP6V0E2, B3GAT1, B3GNT7, B3GNT9, BACE1, BAMBI, BARD1, BCAS1, BRINP2, BST1, BTBD3, BTG2, C1QL1, C1orf122, C1orf198, C3orf80, C5orf46, CA1, CA10, CA14, CA4, CARNS1, CASKIN2, CASTOR1, CATSPERZ, CAVIN1, CBFB, CBLN2, CCDC159, CCDC191, CCDC27, CCK, CCKBR, CCM2L, CCN2, CCNE2, CD163, CD177, CD38, CD3E, CD93, CDC42BPB, CDC42EP1, CDH13, CDH5, CDK18, CDR2L, CENPB, CERCAM, CES2, CFAP95, CFL2, CH25H, CHADL, CHD5, CHI3L2, CHMP6, CIB2, CIRBP, CLDN11, CLEC3B, CLIC4, CLTCL1, CMTM5, CNP, CNTNAP4, COL18A1, COL21A1, COL9A2, COL9A3, COLEC12, COLGALT2, COPZ2, COQ4, CORO1B, COTL1, CPAMD8, CPB1, CPNE2, CPS1, CREB5, CREG2, CRHBP, CRISPLD1, CRLF1, CRTAM, CRYL1, CSRP2, CTHRC1, CTNNA3, CTNNBIP1, CTSO, CTSZ, CXCL2, CXXC5, CYB5R2, CYB5R3, CYS1, DAAM2, DBNL, DDR1, DENND2A, DENND2D, DEPTOR, DNAH17, DNM2, DOLK, DTX4, ECM2, EDN1, EFS, EIF4E, ELAVL4, ELOVL1, ELOVL2, EML3, EMX1, ENG, ENHO, ENOSF1, ENPP6, ENPP7, ENTPD5, EOMES, EPHX2, ERBB3, ERMN, ETNK2, F13A1, FA2H, FABP7, FADS1, FADS2, FAH, FAM107B, FAM124A, FAM13C, FAM162B, FAM167A, FAM177A1, FAM241A, FDPS, FGF1, FGFBP3, FGFR3, FGGY, FHL2, FIBP, FJX1, FNBP1, FOLH1, FOS, FOXQ1, FRZB, FUCA1, FXYD6, FZD6, G6PC3, GAB2, GABBR2, GAL3ST1, GALNT15, GALNT6, GALNT9, GARNL3, GCOM1, GDA, GGACT, GGT5, GIPC1, GJB1, GLDN, GLIPR2, GNG13, GPD1, GPIHBP1, GPR17, GPR62, GRIK4, GSTM5, GSTZ1, GXYLT2, GYS1, H3-3B, HAND2, HAPLN2, HBB, HBD, HEG1, HERC6, HHATL, HOGA1, HOPX, HOXB1, HOXD1, HPCAL1, HPR, HS3ST2, HYAL2, ICOSLG, ID1, IDH2, IFI27, IFI44, IFI44L, IGDCC4, IGFBP2, IGFBP3, IGFBP4, IGSF8, IL32, IL4R, IRX2, IRX3, ISG15, ITGA7, IZUMO4, KANK4, KCNE5, KCNG1, KCNH8, KCNJ6, KCNK10, KCNK12, KCNS1, KDR, KIAA0040, KIF13B, KLF10, KLHL4, KLK6, LBH, LCN12, LCN2, LFNG, LGALS1, LGALS3BP, LGR5, LGR6, LHPP, LHX8, LIMS2, LIPE, LITAF, LKAAEAR1, LMCD1, LMNA, LMOD1, LOXL1, LPAR1, LRP2, LTF, LURAP1L, MAG, MAK16, MAL, MAMSTR, MAN1C1, MAP1LC3A, MAP7, MARCKSL1, MBP, MCAM, MCC, MCM7, MCUB, MED29, MEPE, METRN, MGP, MIDN, MOBP, MOG, MVB12A, MYC, MYH11, MYH7B, MYL5, MYL9, MYO15B, MYO1B, MYO1D, MYO5C, MYOM1, MYRF, MYRIP, NACAD, NAMPT, NCALD, NEK3, NET1, NEUROD1, NEUROD2, NEUROD6, NFIX, NGFR, NINJ2, NIPA1, NIPAL4, NKAIN2, NKAIN4, NKX2-2, NMB, NOC3L, NOL3, NOSTRIN, NOTCH4, NPTXR, NRBP2, NRN1, NTNG2, NTSR2, NUAK1, NUDT16, NUP54, NWD2, OLIG1, OPALIN, OTX1, OXTR, PAAF1, PACC1, PADI2, PAMR1, PAQR4, PAQR6, PBLD, PCBD2, PCBP4, PCDH19, PCYOX1L, PDE1A, PDE8A, PDGFA, PDIA2, PDLIM1, PGAP3, PHLDB1, PIRT, PKP4, PLAAT3, PLAT, PLBD2, PLD5, PLEKHG1, PLEKHH1, PLIN1, PLLP, PLXNB3, PLXND1, PMP22, PNKP, PNOC, PPDPF, PPEF1, PPIF, PPL, PPP1R14A, PPP1R15A, PPP2R3A, PRAMEF11, PRIMA1, PRKCQ, PRLHR, PRMT6, PRODH, PRR18, PRR5L, PRRG1, PTGER2, PTH1R, PTK2, PTP4A1, PTP4A2, PVALB, PWWP3B, PYCR2, PYROXD1, RAB34, RAB3IL1, RAI14, RAMP2, RAMP3, RASA3, RASAL1, RASGRP3, RASL12, RASSF2, RASSF4, RBM3, RBM4, RBMX, RBMXL1, RBP1, RBP7, RBPMS2, RERGL, RETREG1, RFTN1, RGMA, RGS5, RHBDL2, RHOU, RIPK3, RNASE1, ROBO4, RPH3A, RTKN, RTN4R, RTP4, S100A1, S100A12, S100A13, S100A16, S100A8, S100B, S1PR3, SAP18, SATB2, SCD, SDSL, SELE, SELENOS, SEMA3B, SEMA3C, SEMA3G, SEMA4C, SEMA4D, SERINC5, SERPINA3, SERPINF1, SESTD1, SETD9, SGK2, SH3GL3, SH3PXD2A, SH3TC2, SHISA4, SHISA6, SHTN1, SLAIN1, SLC10A4, SLC13A3, SLC17A7, SLC20A1, SLC20A2, SLC22A4, SLC24A4, SLC25A13, SLC27A1, SLC29A4, SLC35B2, SLC38A5, SLC44A2, SLC45A3, SLC48A1, SLC5A11, SLC5A4, SLC6A11, SLC6A8, SLCO1A2, SLITRK1, SLX9, SMOC2, SMPD1, SNCG, SNORC, SNX22, SNX24, SNX30, SNX6, SORBS3, SOX10, SOX7, SOX8, SPATA20, SPCS1, SPRY4, SRBD1, SRCIN1, SRPX, ST18, ST6GALNAC1, STMN4, SUSD5, SUSD6, SYNE3, SYNJ2, SYPL1, SYTL2, TAFA1, TAGLN, TCERG1L, TCIM, TESK2, TF, TGFB3, TGFBR2, TGM2, THNSL2, TIMP4, TM7SF2, TMBIM1, TMCC3, TMEFF2, TMEM108, TMEM125, TMEM151A, TMEM200A, TMEM204, TMEM61, TMEM63A, TMEM64, TMEM98, TMTC2, TMTC4, TNC, TNFAIP6, TNFRSF21, TNS1, TNS2, TOX3, TP53INP2, TPPP3, TRAK2, TRAM1L1, TRAPPC2L, TRIB2, TRIM41, TRIM48, TSC22D4, TSPAN15, TSPAN8, TSR2, TST, TTYH1, TTYH2, TUBB4A, TUBB6, TXNIP, TYMS, UBE2Q2, UCP2, USH1C, USP13, VAMP3, VASH1, VCAM1, VEGFC, VIP, VPS4B, VRK2, VSNL1, VWF, WDR86, WFDC1, WIPF1, XPC, YIF1A, ZBED3, ZBTB8A, ZCCHC24, ZDHHC9, ZEB2, ZFP36L2, ZFPM2, ZFYVE16, ZIC1, ZIC2, ZNF185, ZNF488, ZNF536, ZNF596, ZNF747

Column: 41598_2019_41248_MOESM2_ESM.xlsx-reported_genes-Unnamed_6
Caption: PD patients and control subjects (N = 4–15 per group per dataset; Supplementary Table **S1**)  Table S1
Genes (59): AAK1, ADORA2B, AHNAK, ARAP1, CHPT1, CTBP2, CTDSPL, CXXC1, DDIT4, DENND2B, ELAVL1, ERN2, FAM107A, FARP1, FLII, FSHR, GPC4, GYS2, HAL, HNRNPL, HSPB1, ITGA10, JAKMIP2, KIR2DL5A, KLHL21, KRIT1, LYVE1, MALT1, MKNK2, MOB1A, MT1E, MT1F, MT1G, MT1H, MT1M, MT2A, MUTYH, NCOA1, OLFML2A, PAX6, PIDD1, POPDC2, PTBP1, PTGIS, RAB27A, RUFY3, RUNX3, SCUBE3, SLC7A5, SLC7A7, TBC1D2B, TCF7L1, TNIP2, TNPO3, VCL, WIPI2, ZBTB16, ZNF277, ZRSR2

Column: 41598_2019_41248_MOESM2_ESM.xlsx-reported_genes-Unnamed_7
Caption: PD patients and control subjects (N = 4–15 per group per dataset; Supplementary Table **S1**)  Table S1
Genes (109): AARSD1, AJAP1, ATF6, ATP2B2, B9D1, CA14, CACNA2D3, CALB1, CCNB1, CCNE1, CCNH, CD200, CDC42, CENPM, CHGB, CHMP2B, CIRBP, CNIH3, CNPY2, COMMD3, COX11, CYP2F1, CYRIA, DCLK1, DGKB, EBNA1BP2, EGFL6, EXOSC5, EXOSC9, FAM149A, FAM174B, FHIT, FLRT1, GABRA1, GAS7, GLMN, GNAO1, GOSR2, GTF2H5, HACL2, HIVEP2, HLF, IFT52, INPP4B, ITGB1BP1, ITPA, KCNK1, KYAT3, LETMD1, LGALS8, LIN7B, LMTK1, LPL, MAGEF1, MAN2B2, MDH1, MRPL22, MRPS31, NDN, NDUFS1, NEFL, NSG1, NTHL1, NUDT1, PACRG, PAOX, PARP2, PDE10A, PDE4DIP, PENK, PIAS2, PIK3IP1, PLCL2, POLR3C, POP4, PRKCB, PSEN2, PSMA6, PSMB7, PTHLH, PTP4A1, PVR, RASGRP1, RGS7, RGS9, RRM1, RWDD2B, SCARB1, SHMT1, SKIC8, SLITRK5, SMYD3, SORBS2, ST8SIA3, STAT4, TCEAL4, TMEM70, TOX4, TRAP1, TSHR, UCHL3, USP13, VRK1, VRK3, WNT2B, WWP1, XK, ZNF215, ZNF629

Column: 41598_2019_41248_MOESM2_ESM.xlsx-reported_genes-Unnamed_8
Caption: PD patients and control subjects (N = 4–15 per group per dataset; Supplementary Table **S1**)  Table S1
Genes (37): ADAMTS1, ADM, ASCL1, CAV1, CKLF, CXCL12, CYP1B1, DDX3X, EMP2, FOXO3, GEM, GRAMD2B, GREB1, GSTT2, HNRNPC, ID2, IGF2, ITSN1, LEF1, MAFF, MECOM, MYOF, NCOR1, P2RY14, PALMD, PDE4DIP, PIR, PLXDC1, PRKD1, PYGM, RGS10, SAP30, SLC2A10, SLC2A14, SMCO4, TGFBR3, TMEM176B

Column: 41598_2019_41248_MOESM2_ESM.xlsx-reported_genes-Unnamed_9
Caption: PD patients and control subjects (N = 4–15 per group per dataset; Supplementary Table **S1**)  Table S1
Genes (29): AK5, ATXN1, CACNA2D3, CADM1, CALB1, CHGB, COCH, CRTAM, CYB561, DIRAS3, F12, FOLH1, GSTT1, HTR2C, KCNK1, LDB3, MBP, NEFL, NMNAT2, NPTX2, NPY, PLK2, PTPRO, RBM3, RGS14, RNF128, RPEL1, RTN1, SYT1
